Source: Rummagene, which extracts columns of genes from supplementary tables. Genes are given as human symbols even where the study used another organism, and not in the table's order.

Genes (10): ESRP1, HP, IFIT1, JUP, KRT18, MX1, RSAD2, SERPING1, SPINT1, TMPRSS4
Column: 2582989.f1.xlsx-Table_S1-Unnamed_1

Genes (10): ESRP1, HP, IFIT1, KRT18, MX1, RIGI, RSAD2, SERPING1, SPINT1, TMPRSS4
Column: 2582989.f1.xlsx-Table_S1-Unnamed_4

Genes (10): HP, IFIT1, IFIT2, MX1, RIGI, RSAD2, SERPING1, SP110, SPINT1, TMPRSS4
Column: 2582989.f1.xlsx-Table_S1-Unnamed_7

Genes (10): CDH3, HP, IFIT1, IFIT2, KRT18, MX1, RIGI, RSAD2, SERPING1, SP110
Column: 2582989.f1.xlsx-Table_S1-Unnamed_10; 2582989.f1.xlsx-Table_S1-Unnamed_19

Genes (10): CDH3, HAS1, IFIT1, IFIT2, JUP, KRT18, MX1, RIGI, RSAD2, SP110
Column: 2582989.f1.xlsx-Table_S1-Unnamed_13; 2582989.f1.xlsx-Table_S1-Unnamed_22

Genes (10): HAS1, HP, IFIT1, IFIT2, MX1, RIGI, RSAD2, SERPING1, SP110, TMPRSS4
Column: 2582989.f1.xlsx-Table_S1-Unnamed_16

Genes (10): HAS1, IFIT1, IFIT2, MX1, RIGI, RSAD2, SERPING1, SP110, SPINT1, TMPRSS4
Column: 2582989.f1.xlsx-Table_S1-Unnamed_25

Genes (94): ABL1, ADA, AIFM1, AKT1, ALK, ATM, BAX, BCL10, BCL2, BCL2L1, BCL2L11, BCL6, BIRC3, BIRC5, BRAF, CARD11, CASP10, CASP3, CASP7, CASP8, CASP9, CCND1, CD4, CDH1, CDK2, CDK4, CDKN1A, CDKN1B, CDKN2A, CFLAR, CHEK2, CREBBP, CTNNB1, CYCS, EGFR, EP300, ERBB2, FAS, FASLG, FBXW7, FGFR3, FLCN, FLT3, HBB, HNF1A, HRAS, IFNG, IL2, IL6, JAK3, JUN, KIT, KITLG, KRAS, MAP2K1, MAPK1, MAPK14, MAPK8, MCL1, MDM2, MET, MTOR, MYC, NFE2L2, NFKB1, NRAS, PARP1, PIK3CA, PIK3CG, PIK3R1, PRKCD, PTCH1, PTCH2, PTEN, PTPN11, PTPRC, RAG1, RAG2, RB1, STAT1, STAT3, STK11, SUFU, TERT, TGFB1, TNF, TNFRSF10B, TNFSF10, TP53, TRNT1, VEGFA, VHL, XIAP, ZAP70
Column: 2582989.f1.xlsx-Table_S4-Additional_Table_S4_Top_100_phenotype-associated_genes_from_GeneCards

Genes (91): ADA, AKT1, ALK, ATM, BAX, BCL2, BRAF, BRCA2, CARD11, CASP8, CCND1, CD44, CDC42, CDH1, CDK2, CDK4, CDKN1A, CDKN1B, CDKN2A, CREBBP, CTNNB1, CXCL8, CXCR4, EGF, EGFR, EP300, ERBB2, ESR1, FAS, FBXW7, FGF2, FGFR1, FGFR2, FGFR3, FLCN, FLT3, HIF1A, HNF1A, HRAS, ICAM1, IFNG, IL2, IL6, ITGB1, JAK2, JAK3, JUN, KDR, KIT, KITLG, KRAS, MAP2K1, MAPK1, MET, MIF, MTOR, MYC, NFE2L2, NFKB1, NOTCH1, NRAS, PCNA, PDGFRB, PIK3CA, PIK3CG, PIK3R1, PPARG, PTCH1, PTEN, PTK2, PTPN11, PTPRC, RAC1, RAG1, RAG2, RB1, RHOA, SMAD4, SRC, STAT1, STAT3, STK11, SUFU, TERT, TGFB1, TNF, TP53, TUG1, VEGFA, VHL, ZAP70
Column: 2582989.f1.xlsx-Table_S4-Unnamed_2

Genes (99): ABI1, ABL1, ACTA1, ACTB, ACTG1, ACTN1, ACTN2, ACTN4, AKT1, APC, BFSP1, CD2AP, CDC42, CDC42BPA, CDC42BPB, CDH1, CDK5, CFL1, CSF1R, CTNNA1, CTNNB1, CTNND1, CTTN, DES, DMD, DNM2, EPB41, EPB41L2, EZR, FLNA, FLNC, FSCN1, FYN, GSN, IQGAP1, ITGB1, JUP, KRT1, KRT10, KRT13, KRT14, KRT16, KRT17, KRT18, KRT19, KRT2, KRT20, KRT4, KRT5, KRT6A, KRT6B, KRT6C, KRT7, KRT8, LIMK1, LIMK2, LMNA, MAP2, MAPK1, MAPK3, MAPT, MRTFA, MSN, MYH9, MYLK, MYOC, MYOT, NF2, OBSCN, PAK1, PAK4, PALLD, PTK2, PTK2B, PTPN3, PXN, RAC1, RDX, RHOA, RHOD, ROCK1, SH3KBP1, SPTAN1, SPTB, SRC, SRF, TJP1, TLN1, TTN, TUBA1B, TUBB, VASP, VAV1, VCL, VCP, VIM, WAS, WASL, ZYX
Column: 2582989.f1.xlsx-Table_S4-Unnamed_4

Genes (96): ABCB1, ADAM17, AKT1, ALB, ALOX5, APOE, ATM, C5, CCL11, CCL2, CCL3, CCL4, CCL5, CD14, CFTR, COMT, CREB1, CRP, CSF3, CTLA4, CXCL10, CXCL8, CYP2C9, CYP2D6, EGFR, EGR1, ELANE, GCH1, HIF1A, HLA-B, HLA-DRB1, HMGB1, HMOX1, ICAM1, IFNAR2-IL10RB, IFNB1, IFNG, IKBKB, IL10, IL10RA, IL10RB, IL13, IL17A, IL18, IL1A, IL1B, IL1R1, IL1RN, IL2, IL23R, IL2RA, IL37, IL4, IL5, IL6, INS, IRF3, IRF5, JUN, KCNV2, MAPK1, MAPK14, MAPK8, MEFV, MPO, MYD88, NFE2L2, NFKB1, NFKBIA, NLRP3, NOD2, NOS2, NR3C1, OPRM1, PDGFRA, PPARG, PTGS1, PTGS2, RELA, RIPK1, RYR1, SRF, STAT1, STAT3, STING1, SYK, TGFB1, TH, TLR2, TLR3, TLR4, TNF, TNFRSF1A, TP53, VCAM1, VEGFA
Column: 2582989.f1.xlsx-Table_S4-Unnamed_6

Genes (98): ADAR, AGER, CCL2, CCL5, CSF2, CXCL10, CXCL8, EIF2AK2, HLA-B, HLA-DRB1, ICAM1, IFI16, IFI27, IFI6, IFIH1, IFIT1, IFIT2, IFIT3, IFITM1, IFITM2, IFITM3, IFNA1, IFNA10, IFNA13, IFNA14, IFNA16, IFNA17, IFNA2, IFNA21, IFNA4, IFNA5, IFNA6, IFNA7, IFNA8, IFNAR1, IFNAR2, IFNB1, IFNE, IFNG, IFNGR1, IFNGR2, IFNK, IFNL1, IFNL2, IFNL3, IFNL4, IFNLR1, IFNW1, IL10, IL12B, IL12RB1, IL13, IL17A, IL18, IL1A, IL1B, IL2, IL2RA, IL4, IL5, IL6, IRF1, IRF2, IRF3, IRF4, IRF5, IRF6, IRF7, IRF8, IRF9, ISG15, ISG20, JAK1, JAK2, MAPK1, MAPK14, MAVS, MX1, NFKB1, NFKBIA, NOS2, PRKRA, PSMB8, PTGS2, RIGI, STAT1, STAT2, STAT3, STING1, TBK1, TGFB1, TLR2, TLR3, TLR4, TLR7, TNF, TP53, TYK2
Column: 2582989.f1.xlsx-Table_S4-Unnamed_8

Genes (83): ACAD9, AIFM1, ATP5F1A, ATPAF2, BCS1L, CHCHD10, COX10, COX15, COX4I1, COX5A, CYCS, DGUOK, DNM1L, FASTKD2, FBXL4, FOXRED1, GAREM2, HADHA, HADHB, IBA57, LRPPRC, MFN2, MGME1, MPV17, MT-ATP6, MT-ATP8, MT-CO1, MT-CO2, MT-CO3, MT-CYB, MT-ND1, MT-ND2, MT-ND3, MT-ND4, MT-ND4L, MT-ND5, MT-ND6, MTFMT, MTO1, NDUFA10, NDUFAF1, NDUFAF2, NDUFAF4, NDUFAF5, NDUFAF6, NDUFS1, NDUFS2, NDUFS3, NDUFS4, NDUFS6, NDUFS7, NDUFS8, NDUFV1, NDUFV2, NUBPL, OPA1, POLG, POLG2, POLGARF, RRM2B, SCO1, SCO2, SDHA, SDHB, SDHD, SLC25A4, STAT3, SUCLA2, SUCLG1, SURF1, TACO1, TFAM, TIMMDC1, TK2, TMEM126B, TMEM70, TP53, TRMU, TSFM, TTC19, TWNK, TYMP, UQCRC2
Column: 2582989.f1.xlsx-Table_S4-Unnamed_10

Genes (99): AKR1D1, AKT1, ALB, APOA1, APOE, APP, ATM, BAX, BCL2, BMP2, BMP6, BRAF, BRCA1, BRCA2, CASP3, CCL2, CCND1, CD55, CDK2, CDKN1A, CDKN2A, CETP, CFTR, CREB1, CREBBP, CRP, CTNNB1, CXCL8, EGF, EGFR, EP300, ERBB2, ESR1, F2, F5, FOS, GATA1, GRB2, HADHA, HADHB, HBB, HIF1A, HRAS, HSD17B4, HSD3B7, HSP90AA1, HSPA4, HSPA5, HSPA8, HSPB1, IFNG, IGF1, IGFBP3, IL10, IL1B, IL6, INS, JUN, KRAS, LMNA, MAP2K1, MAPK1, MAPK10, MAPK14, MAPK3, MAPK8, MAPT, MDM2, MLH1, MTOR, MYC, PCNA, PIK3CA, PRKACA, PRKCA, PRKCD, PRKN, PRNP, PROC, PROS1, PSAP, PTEN, PTGS2, PTPN11, RAF1, RB1, RPS27A, SFTPB, SLC7A7, SRC, STAT3, TBP, TGFB1, TNF, TP53, TRMU, TTR, VCP, VEGFA
Column: 2582989.f1.xlsx-Table_S4-Unnamed_12

Genes (94): ABCB1, ACP5, AKT1, AR, ATM, BCL2, BRAF, BRCA1, CCL2, CCND1, CD274, CD4, CD40, CDC42, CDKN1A, CFTR, CREB1, CREBBP, CTLA4, CTNNB1, CXCL8, EGFR, EGR1, EP300, ESR1, FAS, FASLG, FOS, FOXP3, HIF1A, HLA-B, HLA-DRB1, IFNA1, IFNG, IGF1, IKBKB, IKBKG, IL10, IL13, IL17A, IL1A, IL1B, IL2, IL2RA, IL4, IL6, INS, JAK1, JUN, MAPK1, MAPK14, MAPK3, MAPK8, MTOR, MYC, MYD88, NFAT5, NFE2L2, NFKB1, NFKBIA, NOD2, NR3C1, OPRM1, PIK3CA, PIK3CD, PIK3CG, PIK3R1, PLCG2, PPARG, PRKCD, PTEN, PTGS2, PTPN11, PTPRC, RAG1, RAG2, RELA, RIGI, RIPK1, RYR1, SOCS1, SP1, SRF, STAT1, STAT3, STAT5B, STING1, SYK, TGFB1, TLR2, TLR4, TNF, TP53, VEGFA
Column: 2582989.f1.xlsx-Table_S4-Unnamed_14

Genes (83): ACE2, ADAR, AKT1, ALB, APOB, APOBEC3G, APOE, BANF1, BST2, CASP8, CCL5, CCR5, CD209, CD4, CD8A, CHAF1A, CHAF1B, CXCL10, CXCL8, CXCR4, DBR1, DDX3X, DMAC1, EGFR, EIF2AK2, EP300, ERVW-1, EVI5, FOS, FURIN, G3BP1, G3BP2, GATA2, GPT, HLA-A, HLA-B, HLA-C, HLA-DRB1, HSPA5, ICAM1, IFIH1, IFNA1, IFNA2, IFNAR1, IFNAR2, IFNB1, IFNG, IL10, IL18BP, IL1B, IL2, IL6, IRF3, IRF7, IRF9, ISG15, JUN, MAVS, MTTP, MX1, MYC, NAP1L1, NAP1L4, NFKB1, OAS1, PICALM, PML, PPIA, PRF1, PSMG1, RIGI, SRC, STAT1, STAT2, STAT3, TBP, TGFB1, TLR3, TLR4, TLR7, TNF, TP53, TSG101
Column: 2582989.f1.xlsx-Table_S4-Unnamed_16

Genes (88): ACE2, ADA, AKT1, ALB, APOBEC3G, BST2, CASP8, CCL2, CCL3, CCL5, CCR5, CD209, CD4, CD40LG, CD46, CD81, CD8A, CDK1, CRP, CXCL10, CXCL8, CXCR4, DBR1, DDX3X, EGFR, EIF2AK2, ERBB2, ERVW-1, EVI5, FCGR3A, FOS, FURIN, GATA2, GPT, HLA-A, HLA-B, HLA-DRB1, HSPA5, ICAM1, IFIH1, IFITM3, IFNA1, IFNA2, IFNAR1, IFNAR2, IFNB1, IFNG, IL10, IL18BP, IL1B, IL2, IL4, IL6, IRF3, IRF7, IRF9, ISG15, ITIH4, JUN, MX1, MYC, NECTIN1, NECTIN2, NFKB1, OAS1, ORAI1, PML, RAF1, RANBP2, RB1, RIGI, SARAF, SCARB1, SRC, STAT1, STAT2, STAT3, STIM1, TGFB1, TLR2, TLR3, TLR4, TLR7, TMPRSS2, TNF, TNFRSF14, TP53, TRIM5
Column: 2582989.f1.xlsx-Table_S4-Unnamed_18

Genes (89): ACE, ACE2, ADRB1, AKT1, ALB, APOBEC3G, APOE, ATM, ATR, BRAF, BRCA1, BRCA2, CCL2, CCL5, CCR5, CD4, CDC6, CDK9, CDKN2A, CDT1, CHEK1, CRP, CXCL10, CXCL8, CXCR4, DNA2, EGFR, EIF2AK2, ERBB2, GINS1, GMNN, GPT, HLA-A, HLA-B, HLA-DRB1, HRAS, IFIH1, IFNA1, IFNA2, IFNAR1, IFNAR2, IFNAR2-IL10RB, IFNB1, IFNG, IL10, IL18BP, IL1B, IL2, IL2RA, IL4, IL6, IRF3, IRF9, ISG15, KRAS, MCM10, MCM2, MCM3, MCM4, MCM5, MCM7, MX1, MYC, NFKB1, OAS1, ORC1, PARP1, PCNA, POLD1, POLH, RB1, RFC1, RFC2, RFC3, RFC4, RFC5, RIGI, RPA1, RPA2, RPA3, RPA4, STAT1, STAT2, STAT3, TGFB1, TLR3, TLR7, TNF, TP53
Column: 2582989.f1.xlsx-Table_S4-Unnamed_20

Paper: PMC12162162
